Paper: PMC11058357
Source: Rummagene, which extracts columns of genes from supplementary tables. Genes are given as human symbols even where the study used another organism, and not in the table's order.

Column: bmb-57-4-200-supple.pdf-0-Gene
Genes (9): SMAD2 SMAD4 SMAD3 GAPDH TGFBR1 SMAD7 IL10 IL6 PTGS2
